Paper: PMC4460709
Gene lists read by software from the paper's tables and supplementary files (Rummagene). Names were converted to human gene symbols, whatever the organism studied; row order is not kept.

Column: 1755-8794-8-S2-S5-S1.xlsx-S1_up_tumor_cell_line-genes_up_regulated_in_HCC_tumors_comparing_to_HCC_cell_lines
Caption: the ranks between tumor samples and cell lines to identify differentially expressed genes. Among **1**  Additional file 1Lists of differentially expressed genes. Table S1: genes up regulated in HCC tumors comparing to HCC cell lines. Table S2: genes down regulated in HCC tumors compared to HCC cell lines. Table S3: genes differentially expressed in tumors compared to non-tumors. Table S4: genes up regulated in tumors compared to cell lines and dysregulated in tumors compared to non-tumors. Table S5: genes down regulated in tumors compared to cell lines and dysregulated in tumors compared to non-tumors  Click here for file
Genes (356): ABCA13, ABCA9, ABCB11, ABCC11, ABCC9, ABCD2, ABHD12B, ACADL, ACOT12, ACSL6, ACSM1, ADAMTS17, ADGRE2, ADGRG7, ADH1A, ADH1B, ADH4, AFM, AGBL3, AGXT, AKR1C4, ALDOB, ALPL, ANGPT2, ANGPTL1, ANGPTL3, ANKRD24, ANKRD45, ANO1, AOC3, APOBR, APOF, ARG1, ARL11, ARMH1, ASCL2, ATP2B2, ATP6V1C2, ATP8B4, BHLHE23, BLK, C11orf87, C16orf54, C1QA, C1QB, C1QC, C1QTNF4, C5AR2, C8A, C9, C9orf152, CABS1, CAGE1, CAPS2, CASS4, CBLN4, CCDC102B, CCDC110, CCDC152, CCDC158, CCDC196, CCDC30, CCDC39, CCDC7, CCL18, CCL19, CD226, CD52, CD69, CD8B, CDC14C, CDH5, CDHR5, CFAP161, CFAP43, CFHR5, CHL1, CLEC2D, CLEC3B, CLEC7A, CNTN3, CNTN4, COX6A2, CPN2, CR1, CRHBP, CRISP3, CRP, CSPG4, CTCFL, CWH43, CXCL11, CXCL13, CYP2A7, CYP2C8, CYP2E1, CYP4F22, CYP4X1, CYP7A1, CYP7B1, DEFB132, DEUP1, DGKB, DMGDH, DPYS, DRC2, DSG1, DTHD1, DYDC1, DYNLT2, DYNLT5, EDNRB, EFCAB6, EMCN, ENPEP, ENPP6, ENTPD1, EPHA3, ERG, ERICH3, ESM1, EYS, F13B, F9, FAM185A, FAM186A, FAM20A, FAM227B, FASN, FCAMR, FETUB, FGF14, FGL2, FLT1, FLT4, FMO3, FN3K, FOLH1, FOXD2, FRZB, FYB1, G6PC1, GABRA1, GADD45G, GALP, GAPT, GASK1A, GBP4, GBP5, GDF10, GIMAP4, GIMAP6, GIMAP7, GIMAP8, GJA4, GJA5, GLYAT, GLYATL1, GPR183, GPR82, GPR88, GREB1, GYS2, H2BC17, HAO1, HIC1, HLA-DPB1, HLA-DQA1, HMGCS2, HPR, HRG, IFNA1, IGF1, IGSF6, IL12B, IL33, IMPG1, INMT, INSYN2A, IRAK3, IRGM, ITIH1, IYD, JCHAIN, KCNH8, KIAA0825, KLHDC1, KLHL32, KLHL6, KLRC4, KNG1, KRTAP4-7, LCP2, LDHD, LECT2, LILRA5, LILRB2, LILRB4, LILRB5, LMOD3, LPA, LRATD1, LRRC2, LTB4R2, LY75, MAB21L3, MAGEB18, MCMDC2, MDN1, MLNR, MMP21, MMRN1, MMRN2, MNDA, MORC1, MPEG1, MS4A2, MS4A4A, MS4A7, MSMB, MSR1, MSTN, MTMR7, MYCT1, MYH4, MYO3B, MYRIP, NAALADL2, NECAB1, NHERF2, NKAPL, NR1I3, NREP, OIT3, OLFM2, OLFM4, OSM, OTC, P2RY13, P2RY14, PARP15, PCDH8, PCDHGB6, PCDHGB7, PDE6C, PDX1, PGAM2, PKHD1L1, PLA2G7, PLAC9, PLCL1, PLEKHG7, PLEKHS1, PLG, POU1F1, POU2F3, PP2D1, PPM1L, PPP1R16B, PRG4, PRTN3, PTGDR, PTPRC, PYHIN1, RAD9B, RANBP3L, RAPGEF4, RASIP1, RBM46, RCSD1, REG3A, RERGL, RFPL1, RGS1, RGS18, RGS7BP, RNASE6, RNASE7, RNF180, RPE65, RSPH4A, RYR1, SAMD12, SCGB2A1, SCN11A, SCN4B, SCN7A, SEC16B, SELE, SERPINC1, SH2D3C, SIGLEC11, SIGLEC8, SIRPB2, SLC12A1, SLC1A2, SLC22A1, SLC22A11, SLC25A31, SLC26A4, SLC26A7, SLC28A1, SLC38A4, SLC51A, SLC6A1, SLC9C2, SNTN, SORCS3, SOX18, SPI1, SPIC, ST8SIA4, STX19, SYCE1, TASL, TAT, TBX22, TCEAL7, TECRL, TFEC, THEMIS, TIE1, TIGD6, TMEM100, TMEM119, TMEM132B, TMEM232, TRAT1, TREH, TRPC5, TXLNB, TYROBP, UBE2U, UGT2B15, UNC80, UPP2, UROC1, USH2A, VSIG4, VWF, XYLT1, YJEFN3, ZCWPW2, ZMAT1, ZNF132, ZNF154, ZNF366, ZNF471, ZNF521, ZNF599, ZNF674, ZNF677, ZNF750, ZNF763, ZNF831, ZNF90

Column: 1755-8794-8-S2-S5-S1.xlsx-S2_down_tumor_cell_line-genes_down_regulated_in_HCC_tumors_comparing_to_HCC_cell_lines
Genes (228): ACTL7A, ALX1, ANKRD30BL, ARR3, ASB10, ATP12A, ATP13A5, ATP6V1G3, AVPR1B, BARHL1, BMP15, C11orf16, C1orf94, C20orf141, C20orf203, C3orf49, C6orf15, CA6, CABP2, CACNG6, CAPNS2, CARTPT, CAV3, CCDC60, CCKAR, CELA1, CER1, CFAP276, CHAT, CIB3, CLCA1, CLDN17, CLNK, CLPS, COL20A1, CRYGD, CSHL1, CST4, CST8, CTRB2, CYP11B2, CYP24A1, DCDC2B, DEFA6, DEFB118, DEFB124, DNAJC5G, ELSPBP1, ESX1, FERD3L, FGF5, FGF6, FOXG1, FRMD5, FRMPD4, GDPD2, GH1, GJD2, GKN1, GKN2, GLIS1, GPR101, GPR52, GPRC6A, GSX2, GYPB, H1-3, H2AP, H3C8, H4C3, HHLA1, HMX1, HNRNPCL1, HOXC11, HRK, HTR1E, IFNA21, IGFL1, IL17C, IL21, IL25, IL36A, ISL1, ITPRID1, KCNA10, KCNK16, KLK1, KLK12, KNCN, KRT24, KRT33B, KRT4, KRT71, KRT74, KRT82, KRTAP10-11, KRTAP11-1, KRTAP13-1, KRTAP17-1, KRTAP3-1, KRTAP4-8, KRTAP4-9, KRTAP8-1, KRTAP9-4, LALBA, LCE3D, LGALS13, LHX1, LINGO2, LINGO3, LIPF, LMNTD1, LY6G6C, LYZL4, LYZL6, MAS1, MC5R, MMD2, MNX1, MT4, MYL10, MYL7, MYOD1, NEUROG1, NGB, NKX2-5, NLRP8, NMU, NOBOX, NUTM1, NXNL1, NXPE4, ODF1, ODF4, OPTC, OR10H1, OR10H3, OR10J1, OR12D3, OR1A1, OR1D2, OR1G1, OR1I1, OR1Q1, OR2K2, OR4D1, OR51B2, OR51I1, OR51I2, OR5I1, OR5L2, OR5P2, OR7A5, OR7C2, PASD1, PDHA2, PGLYRP4, PIP, PLAC1, PMCH, POM121L12, POM121L2, PPP1R17, PRB3, PRDM14, PRG3, PRLH, PRM1, PRMT8, PROKR2, PRPH, PRR30, PRR32, PRSS58, PSG11, PSG4, PTH2, RAX2, RBP3, RFPL3, RPL10L, RSPH6A, RTL3, SERPINB12, SERPINB7, SFTPC, SIGLEC6, SLC1A6, SLC22A14, SLC6A18, SLC6A5, SNCB, SPAG11B, SPATA16, SPATA4, SPATS1, SPRR2G, SPRR4, SSTR3, STAC2, STH, SUMO4, SYCP3, TAAR5, TAAR9, TAGLN3, TAS2R38, TBXT, TEKTL1, TEX35, TGM5, TGM6, TMEM190, TMEM95, TMPRSS11D, TP53TG5, TSHB, UBE2NL, UCN3, UPK1B, UTS2R, VRTN, WFDC11, WFDC12, WFDC6, WFDC9, XAGE3, ZNRF4

Column: 1755-8794-8-S2-S5-S1.xlsx-S3_DE_tumor_non_tumor_csv-Unnamed_9
Genes (945): AADAT, ABCB5, ACAN, ACKR5, ACSL4, ACSM3, ACTG2, ACTL8, ADAM22, ADAMTS13, ADGRE1, ADGRG7, ADGRL1, ADH4, ADM2, ADRA1A, ADRA2B, ADRA2C, AFP, AJM1, AKR1B10, AKR1B15, ALDH3A1, ALPK3, ALX1, ALX3, AMHR2, AMIGO3, ANGPTL6, ANKFN1, ANKRD55, ANKS1B, ANLN, ANO2, AP1M2, APLN, APOBEC3B, APOF, ARFGEF3, ARHGAP11A, ARHGEF39, ARID3A, ARK2C, ASB16, ASF1B, ASIC1, ASIC3, ASPA, ASPG, ASPHD1, ASPM, AURKA, AURKB, AXIN2, B3GNT3, B4GALNT1, B4GALNT2, BAGE, BAIAP2L2, BANF2, BCAN, BCAS1, BCO2, BDKRB1, BEX2, BICDL1, BIRC5, BLM, BMP10, BMP5, BMP8A, BMPER, BRINP3, BRSK1, BRSK2, BTNL8, BUB1, BUB1B, C12orf56, C12orf75, C14orf180, C1QL1, C1QL4, C20orf204, C21orf58, C5orf34, C5orf46, C9, CA12, CA4, CABYR, CACNB4, CALN1, CAMK2N2, CAP2, CAPN8, CASKIN1, CASTOR2, CBX2, CBY2, CCBE1, CCDC170, CCDC28B, CCL14, CCL23, CCL26, CCNA2, CCNB1, CCNB2, CCNE1, CCNE2, CCNF, CCNO, CD109, CD163, CD200, CD24, CD34, CD4, CD5L, CDC20, CDC25A, CDC25C, CDC45, CDC6, CDC7, CDCA2, CDCA3, CDCA5, CDCA7, CDCA8, CDH13, CDH19, CDH22, CDH24, CDH9, CDK1, CDKN2A, CDKN2C, CDKN3, CDT1, CEACAM20, CELSR3, CEMIP, CENPA, CENPE, CENPF, CENPH, CENPI, CENPK, CENPL, CENPM, CENPU, CENPW, CEP55, CETP, CFP, CHAF1B, CHRM2, CIP2A, CKAP2L, CKB, CKMT1A, CLCNKA, CLEC1B, CLEC2L, CLEC4G, CLEC4M, CLSPN, CLTRN, CNDP1, CNFN, CNNM1, CNR1, CNTNAP4, COCH, COL15A1, COL22A1, COL24A1, COL25A1, COL2A1, COL6A6, COL9A1, COLEC10, COLEC12, COMP, COX4I2, COX7B2, COXFA4L2, COXFA4L3, CPA6, CPEB3, CPLX2, CPXM1, CR1, CRHBP, CRIP3, CRIPTO, CRYBG2, CSAG1, CSAG3, CSMD1, CSMD2, CSPG4, CSPG5, CSRNP1, CST2, CT45A5, CT47B1, CT55, CT83, CTAG1B, CTAG2, CTHRC1, CTNNA2, CTNND2, CWH43, CXCL12, CXCL14, CYP17A1, CYP1A2, CYP26A1, CYP2B6, CYP2C19, CYP2C8, CYP39A1, CYP4A11, DACH1, DBH, DCAF4L2, DCAF8L1, DCAF8L2, DCN, DDX53, DEPDC1, DEPDC1B, DIO2, DIPK2B, DIRAS1, DIRAS3, DKK1, DLGAP5, DLK1, DLK2, DLX6, DMBX1, DMC1, DNAH11, DNAH12, DNAJC6, DNASE1L3, DPYSL4, DQX1, DRC10, DSCC1, DTL, DUOX1, DUSP9, DYDC2, DYNC1I1, E2F1, E2F2, E2F7, E2F8, EBF1, EBF2, EBF3, ECM1, ECT2, EEF1A2, EFNA3, EFNB3, EGF, EGFL6, EGR1, EGR2, EGR3, EHD3, ELFN2, EME1, EML6, EMX1, EN2, ENOX1, EPCIP, EPHA10, EPHB1, EPHB2, EPPK1, EPS8L3, ERCC6L, ESM1, ESR1, ETV4, EVPL, EXO1, EYA1, EZH2, F2RL3, FABP4, FAM111B, FAM133A, FAM163B, FAM171A2, FAM178B, FAM180A, FAM3B, FAM81A, FANCD2, FANCI, FAP, FATE1, FBN3, FBXL16, FBXL18, FBXO32, FBXO43, FBXW10, FBXW10B, FCN2, FCN3, FDCSP, FER1L6, FERMT1, FGF13, FGF23, FHAD1, FHDC1, FIBCD1, FITM1, FLNC, FLVCR1, FOS, FOSB, FOXD2, FOXF2, FOXM1, FOXS1, FPR2, FSTL4, FSTL5, FUT2, G6PD, GABRA3, GABRD, GABRE, GABRP, GAD1, GAGE12J, GAGE4, GAL3ST1, GAST, GBA3, GCNT3, GDF10, GDF2, GHR, GHRHR, GINS1, GJA10, GJC1, GLB1L3, GLDN, GLP1R, GLUL, GMNN, GNAL, GNAO1, GNAZ, GNG4, GPC3, GPM6A, GPR158, GPR19, GPR35, GPRIN1, GPSM1, GRPR, GSDMC, GSTM5, GTSE1, GTSF1, GUCY2C, GULP1, GYS2, H2AC17, H2AC25, H3C10, H3C4, H4C14, H4C8, HAGHL, HAMP, HAO2, HASPIN, HCN2, HELLS, HES2, HHIP, HHIPL2, HIGD1B, HJURP, HMGA2, HMMR, HOXA10, HOXA11, HOXA13, HOXA3, HOXB13, HOXC6, HOXC8, HOXC9, HOXD1, HOXD10, HOXD4, HOXD8, HOXD9, HRCT1, HROB, HS6ST2, HSF2BP, ICAM5, IDO2, IGDCC3, IGF1, IGF2BP1, IGF2BP2, IGF2BP3, IGFALS, IGSF1, IGSF3, IL17D, IL1RAP, IL1RN, IL33R, ILDR2, INAVA, INMT, INPP5J, INS-IGF2, IQGAP3, IRX3, ISL2, ISX, ITGA2, ITLN1, ITPKA, KASH5, KBTBD11, KCNE5, KCNK9, KCNN2, KCNU1, KCP, KDM8, KIF11, KIF14, KIF15, KIF18A, KIF18B, KIF19, KIF20A, KIF23, KIF2C, KIF4A, KIFC1, KIFC2, KLHL34, KLK2, KLK4, KNTC1, KPNA7, KRT12, KRT86, KRTAP5-5, LAMA3, LCAT, LCN2, LDLRAD1, LEF1, LGI3, LGR5, LHFPL4, LHX2, LHX3, LHX4, LIFR, LILRA2, LILRA5, LILRB5, LIN28B, LINGO1, LPA, LRAT, LRRC1, LRRC19, LRRC55, LRRN3, LY6H, LYPD1, LYVE1, MAD2L1, MAFA, MAG, MAGEA1, MAGEA12, MAGEA2, MAGEA3, MAGEA6, MAGEA8, MAGEB1, MAGEB2, MAGEC1, MAGEC2, MAGED4, MAGED4B, MAMSTR, MAP3K15, MAP7D2, MAPK12, MAPK8IP2, MAPT, MARCO, MATN3, MCCD1, MCF2L2, MCM10, MCM2, MCOLN3, MDFI, MDGA2, MDK, MELK, MEP1A, MESP1, MESP2, MFSD2A, MFSD2B, MKI67, MKRN3, MMP11, MMP12, MMP17, MND1, MNS1, MNX1, MOGAT2, MPP3, MPZ, MRAP2, MRO, MSH5, MSI1, MSX1, MT1E, MT1F, MT1G, MT1H, MT1M, MT1X, MT2A, MT3, MTBP, MTFR2, MTMR11, MTNR1B, MUC13, MUC15, MYBL2, MYCN, MYEF2, MYO18B, MYO1A, MYOM2, N4BP3, NAA11, NALF2, NAT2, NAV3, NCAPG, NCAPH, NDC80, NDST3, NEB, NEIL3, NEK2, NETO2, NICOL1, NKAIN2, NKD1, NKX3-2, NMB, NNMT, NOTCH3, NOTUM, NOX4, NPFFR2, NPM2, NPY1R, NQO1, NR0B1, NRCAM, NRG2, NT5DC2, NTF3, NTM, NUDT10, NUDT17, NUF2, NUSAP1, NXF2, NXF3, NXPH4, OBSCN, ODAM, OIP5, OIT3, OLFML2A, OLFML2B, OR51E1, ORC1, ORC6, OSBP2, OSR2, OTX1, P2RY12, PACSIN1, PAEP, PAFAH1B3, PAGE1, PAGE2, PAGE4, PAGE5, PAMR1, PAQR4, PARPBP, PBK, PCDHA1, PCDHB2, PCK1, PCLAF, PDE4C, PDGFRL, PDZK1IP1, PDZRN4, PEG10, PGA3, PGAM2, PGC, PHACTR3, PHLDA1, PI15, PIF1, PIMREG, PITPNM3, PITX1, PKD1L2, PKMYT1, PLA2G1B, PLAC8, PLCE1, PLCH2, PLEKHG4, PLEKHN1, PLGLB2, PLK1, PLK4, PLPP2, PLPP4, PLPPR4, PLVAP, PLXDC1, PLXNC1, PMFBP1, PNCK, PNMA3, PODXL2, POLE2, POLQ, POPDC3, POU2AF3, POU5F1, PPP2R2C, PPP4R3C, PRAME, PRAMEF11, PRAMEF4, PRAMEF6, PRC1, PRND, PRR11, PRR19, PRRX1, PSMC3IP, PTGES, PTGFR, PTGS2, PTH1R, PTH2R, PTK7, PTP4A3, PTTG1, PVALB, PXDNL, PYCR1, PZP, RAB3B, RACGAP1, RAD51, RAD51AP1, RAD54L, RANBP3L, RASAL1, RASD2, RASGEF1A, RASGRF2, RASL12, RBM24, RCAN1, RDM1, RECQL4, REG1B, REG3A, RETREG1, RFPL1, RFPL4B, RHBG, RHOF, RHOXF2B, RIBC2, RIPOR3, RMI2, RND3, RNF157, RNF17, RNFT2, ROBO1, ROS1, RPL10L, RPS6KL1, RRM2, RSPO3, RTBDN, RTKN2, RUMY1, RUMY2, RUMY4, S100A12, S100P, SAA1, SAA2, SACK1D, SACK1F, SAPCD2, SCG2, SCGB3A1, SCGN, SCN4A, SCUBE1, SEMA5B, SERPINE1, SEZ6L2, SFN, SFRP1, SFRP4, SGO1, SGO2, SH3GL3, SHCBP1, SIGLEC11, SIGLEC7, SIX1, SIX2, SIX4, SKA1, SKA3, SLC22A1, SLC22A10, SLC22A11, SLC22A12, SLC25A47, SLC26A6, SLC2A5, SLC44A5, SLC45A4, SLC4A11, SLC5A11, SLC6A8, SLC6A9, SLC7A11, SLCO1B3, SLCO6A1, SLITRK3, SLITRK6, SMC1B, SMPX, SNCG, SOCS2, SOCS3, SOHLH2, SOSTDC1, SOX11, SOX2, SP5, SP6, SP8, SPARCL1, SPATA21, SPATC1L, SPC24, SPC25, SPDL1, SPINK1, SPINK5, SPOCD1, SPOCK1, SPP1, SPSB4, SPX, SRARP, SRPX, SSTR5, SSUH2, SSX1, SSX2, SSX3, SSX4, ST6GAL2, STAB2, STIL, STK39, STMN1, STRA6, STRIP2, SULT1C2, SULT4A1, SYN3, SYT3, TACC3, TBX4, TCF15, TCF19, TCIM, TEDC2, TERT, TESC, TESMIN, TEX101, TEX11, TEX19, TFDP3, TFPI2, TGM3, THBS4, THY1, TICRR, TIGD3, TIMD4, TINAG, TK1, TLDC2, TLX1, TM4SF20, TMC7, TMEM132A, TMEM145, TMEM150B, TMEM163, TMEM26, TMEM266, TMEM40, TMEM61, TMPRSS15, TNFRSF19, TNFRSF4, TNNC1, TONSL, TOP2A, TP73, TPPP2, TPTE, TPX2, TRAIP, TRAM1L1, TRIB1, TRIM16, TRIM31, TRIM45, TRIM50, TRIM54, TRIM59, TRIM7, TRIM71, TRIP13, TROAP, TRPC6, TSLP, TSPO2, TSPY2, TTC36, TTC39A, TTK, TUBA3C, TYRP1, UBD, UBE2C, UBE2S, UBE2T, UCHL1, UGT1A10, UGT2B11, UHRF1, UNC13A, UPK3A, UROC1, USH1C, VASH2, VCX, VIPR1, VSIG10L, VSIG4, WDHD1, WDR62, WDR76, WNK4, WNT3A, XAGE1B, XAGE5, XRCC2, ZFP36, ZIC2, ZIC4, ZIC5, ZNF208, ZNF257, ZNF296, ZNF385D, ZNF560, ZNF648, ZNF676, ZNF681, ZNF695, ZNF716, ZNF883, ZWINT

Column: 1755-8794-8-S2-S5-S1.xlsx-S4_common_up_tumor_DE-Unnamed_1
Genes (28): ADGRG7, ADH4, APOF, C9, CR1, CRHBP, CSPG4, CWH43, CYP2C8, ESM1, FOXD2, GDF10, GYS2, IGF1, INMT, LILRA5, LILRB5, LPA, OIT3, PGAM2, RANBP3L, REG3A, RFPL1, SIGLEC11, SLC22A1, SLC22A11, UROC1, VSIG4
